Paper: PMC10122405 (part 2 of 3)
Source: Rummagene, which extracts columns of genes from supplementary tables. Genes are given as human symbols even where the study used another organism, and not in the table's order.

Column: 12943_2023_1773_MOESM3_ESM.xlsx-DLD1_hypoxia_vs_normoxia-GeneName
Caption: lines using qRT-PCR. Consistently, circINSIG1 was found to be upregulated in CRC cells (Figure **S3**)  Supplementary Material 3
Genes (2137): AAGAB, AARS1, AASS, ABCC4, ABCD3, ABHD17B, ABHD2, ABHD3, ABHD6, ABI2, ABL2, ACADM, ACAT1, ACBD6, ACOT9, ACSF3, ACSL3, ACTR3, ACTR6, ACTR8, ACVR1, ACVR2A, ADAM10, ADAM9, ADAT1, ADD1, ADD3, ADGRA3, ADGRE5, ADGRG6, ADGRV1, ADIPOR2, ADK, ADPGK, ADSS2, AEBP2, AFAP1, AFDN, AFF1, AFG2A, AFG3L2, AFTPH, AGAP1, AGBL2, AGGF1, AGO2, AGPAT5, AGTPBP1, AHCYL2, AHR, AHRR, AIMP1, AKAP10, AKAP11, AKAP7, AKR1A1, AKT2, ALAS1, ALDH2, ALG5, ALG8, ALMS1, ALS2, AMBRA1, AMD1, AMFR, AMN1, ANKAR, ANKHD1, ANKIB1, ANKLE2, ANKRA2, ANKRD11, ANKRD12, ANKRD13C, ANKRD17, ANKRD26, ANKRD28, ANKRD36C, ANKRD46, ANKS3, ANKS6, ANP32E, ANXA3, ANXA7, AP1G1, AP3M2, AP3S2, AP4E1, AP4M1, AP4S1, APAF1, APBB2, APLF, APLP2, APOBEC3F, APP, APPBP2, APPL1, APPL2, AQR, ARAP2, ARB2A, AREL1, ARF3, ARF4, ARFGAP2, ARFGEF1, ARFGEF2, ARHGAP10, ARHGAP12, ARHGAP17, ARHGAP18, ARHGAP26, ARHGAP32, ARHGAP35, ARHGAP5, ARHGEF12, ARHGEF7, ARHGEF9, ARID1A, ARID1B, ARID2, ARID4A, ARIH1, ARIH2, ARL1, ARL6IP1, ARL8B, ARMC8, ARMH3, ARPIN-AP3S2, ASCC3, ASH1L, ASH2L, ASPH, ASXL1, ATAD2, ATAD2B, ATF1, ATF2, ATF6, ATF7IP, ATF7IP2, ATG2B, ATG4B, ATG5, ATG7, ATIC, ATL2, ATM, ATOSA, ATP13A3, ATP2A2, ATP2B1, ATP2C1, ATP5F1C, ATP5PD, ATP6V0A1, ATP6V1A, ATP6V1D, ATP6V1H, ATP7A, ATP8A1, ATP8B1, ATP9A, ATP9B, ATPAF2, ATRN, ATXN1, ATXN10, ATXN2, ATXN3, ATXN7, AUH, AURKA, AURKB, AXIN1, AXIN2, AZIN1, B3GLCT, B3GNT2, B4GALT6, BABAM1, BACE2, BACH1, BANP, BARD1, BAZ1A, BAZ1B, BAZ2A, BAZ2B, BBS1, BBS9, BBX, BCAR3, BCLAF3, BICD1, BIRC2, BIRC6, BLTP1, BLTP3A, BLVRB, BMAL2, BMP2K, BMPR2, BNIP2, BPTF, BRAP, BRCA1, BRF2, BRIP1, BRPF3, BRWD1, BRWD3, BTAF1, BTBD1, BTBD10, BTBD9, BTN2A1, BUB1, BUB1B, BUD13, BUD23, BZW2, C12orf56, C1orf116, C2orf42, C2orf76, C8orf76, CAAP1, CABIN1, CACTIN, CACUL1, CADPS, CAMK1D, CAMSAP1, CAMSAP2, CANX, CAPN2, CAPN7, CAPRIN1, CARF, CARHSP1, CARM1, CARNMT1, CASK, CASP8AP2, CBFA2T2, CBL, CCAR1, CCDC126, CCDC134, CCDC138, CCDC14, CCDC18, CCDC47, CCDC62, CCDC66, CCDC7, CCDC77, CCDC9, CCDC91, CCNB1, CCNI, CCSER2, CCT2, CCT3, CCT4, CD2AP, CD46, CD47, CDC123, CDC14B, CDC25A, CDC25C, CDC37, CDC37L1, CDC42BPA, CDC42BPB, CDC50A, CDC73, CDCA7, CDH1, CDIN1, CDK12, CDK13, CDK17, CDK8, CDKAL1, CDKL4, CDS2, CDYL, CDYL2, CELF1, CEMIP, CEMIP2, CENPI, CENPN, CEP112, CEP128, CEP162, CEP192, CEP350, CEP43, CEP70, CEP76, CEP85, CEP95, CEPT1, CERS6, CERT1, CFAP251, CFAP70, CFAP97, CFTR, CHAF1A, CHAF1B, CHCHD6, CHD1, CHD1L, CHD2, CHD4, CHD8, CHEK2, CHIC1, CHM, CHMP4A, CHN1, CHN2, CHRNA5, CHSY1, CIAO1, CIRBP, CIT, CKAP5, CLASP1, CLASP2, CLEC16A, CLIP1, CLIP2, CLK1, CLNS1A, CLOCK, CLPX, CLSPN, CMC2, CMTM7, CNN2, CNOT1, CNOT2, CNOT6, CNOT9, CNPY3, CNTLN, CNTROB, COA1, COCH, COG2, COG7, COLGALT1, COMMD10, COP1, COPB1, COPS3, COQ5, COQ7, COQ8A, CORIN, CORO1C, COX5A, CPAP, CPD, CPEB3, CPNE1, CPNE3, CPSF2, CPSF3, CPSF6, CPSF7, CRCP, CREBBP, CRIM1, CRISPLD2, CRKL, CRLF3, CROCC, CRPPA, CRY1, CRY2, CRYBG3, CSDE1, CSE1L, CSGALNACT2, CSNK1G1, CSNK1G3, CSNK2A2, CSPP1, CSTF3, CTBP1, CTBP2, CTCF, CTDP1, CTDSPL2, CTNNA1, CTNNB1, CTNNBL1, CTPS1, CTPS2, CUL2, CUL3, CUX1, CYB5B, CYFIP1, CYP2J2, CYRIB, CYTH2, DAG1, DAGLB, DAP3, DAZAP1, DBP, DCAF1, DCAF5, DCAF6, DCBLD1, DCBLD2, DCLRE1C, DCP2, DCTD, DCUN1D2, DCUN1D4, DDAH1, DDB1, DDHD1, DDHD2, DDX17, DDX21, DDX27, DDX3Y, DDX46, DDX6, DEK, DENND1A, DENND1B, DENND4C, DENND5A, DENND6A, DEPDC5, DERL1, DGKE, DGUOK, DHPS, DHTKD1, DHX15, DHX29, DHX33, DHX34, DHX35, DHX9, DIAPH1, DIAPH3, DIDO1, DIP2C, DIPK2A, DIS3L2, DISC1, DKC1, DLAT, DLG1, DLGAP5, DMXL1, DNA2, DNAAF10, DNAAF5, DNAH14, DNAI4, DNAJC1, DNAJC16, DNAJC3, DNAJC6, DNASE2, DNM2, DNMT1, DNTTIP2, DOCK1, DOCK3, DOCK4, DOCK5, DOCK7, DOCK8, DOP1B, DPP3, DPP8, DPY19L4, DPYSL2, DRC8, DROSHA, DTL, DTWD2, DUSP5, DYM, DYNC1H1, DYNC1LI1, DYNC1LI2, DYNC2I1, DYRK1A, E2F3, ECPAS, ECT2, EDC3, EDRF1, EEA1, EED, EEF1AKMT1, EEF1AKMT2, EEFSEC, EFCAB11, EFCAB13, EFCAB14, EFR3A, EHBP1, EHMT1, EIF2AK1, EIF2B1, EIF3A, EIF3B, EIF3D, EIF3H, EIF3J, EIF3M, EIF4A3, EIF4G3, EIF5, ELF1, ELF2, ELF4, ELK4, ELMOD3, ELP2, ELP3, EMC1, EMC2, EMSY, ENAH, ENC1, ENGASE, ENTPD5, EP300, EP400, EPB41L2, EPB41L4B, EPB41L5, EPCAM, EPG5, EPHA2, EPHB4, EPN2, EPRS1, EPS15, ERBB2, ERBIN, ERC1, ERCC4, ERCC6L2, ERCC8, ERI1, ERMP1, ESPL1, ESRP1, ESYT2, ETF1, ETFA, ETNK1, EVI5, EXOC4, EXOC6, EXOC6B, EXOSC1, EXOSC10, EXOSC3, EXT2, EXTL3, EZH1, EZR, FAF1, FAIM, FAM114A2, FAM117B, FAM120A, FAM135A, FAM13B, FAM169A, FAM193A, FAM193B, FAM20B, FAM228B, FAM53B, FANCA, FANCI, FANCL, FARP2, FARS2, FARSA, FASTKD1, FASTKD2, FAT1, FBXL2, FBXL5, FBXO11, FBXO24, FBXO34, FBXO38, FBXO42, FBXO7, FBXW11, FBXW4, FBXW7, FBXW8, FCHO2, FCHSD2, FCSK, FDFT1, FGD4, FGD6, FGGY, FHIP1A, FHOD3, FIP1L1, FKBP8, FLNB, FLVCR1, FNBP1L, FNBP4, FNDC3A, FNDC3B, FNIP1, FNTA, FOCAD, FOXJ2, FOXJ3, FOXK2, FOXN2, FOXP1, FOXRED1, FRA10AC1, FRAS1, FRYL, FTO, FUT8, G3BP1, GABPB1, GADD45GIP1, GALK2, GALNT7, GANAB, GAPVD1, GARNL3, GART, GAS2L3, GATAD2A, GBE1, GCLM, GCN1, GDA, GDAP2, GDI2, GEMIN5, GFM2, GFPT1, GGA3, GIGYF2, GIN1, GINM1, GK5, GLB1, GLG1, GLMN, GLRX3, GLS, GLT8D2, GLYR1, GMIP, GMPS, GNAI2, GNB1, GOLGA5, GOLGB1, GOLM2, GOLPH3, GON4L, GOSR1, GPAT4, GPATCH3, GPBP1, GPBP1L1, GPR75-ASB3, GPSM2, GRB10, GRHL2, GRHPR, GRIN2D, GSDMB, GSE1, GSK3B, GSPT1, GSR, GTF2E1, GTF2I, GTF3C2, GTF3C3, GUSB, HACD1, HACD3, HACE1, HADHB, HAGH, HAT1, HAUS8, HDHD5, HEATR5B, HECTD1, HECTD4, HELLS, HELQ, HENMT1, HERC1, HERC4, HEXA, HGS, HIBADH, HIF1A, HIPK1, HIPK2, HIPK3, HIVEP3, HMBOX1, HMG20A, HMGCL, HMGCS1, HNRNPA2B1, HNRNPC, HNRNPLL, HNRNPM, HOMER1, HOOK3, HP1BP3, HPCAL1, HPRT1, HPS3, HPS4, HPS5, HROB, HSD17B12, HSD17B4, HSDL2, HSPA4, HSPA9, HTT, HUWE1, HYCC1, IARS1, IARS2, ICA1, ICE2, IDE, IFI30, IFNLR1, IFT25, IFT52, IFT81, IGF2R, IKBKB, IL20RB, ILKAP, ILRUN, IMMP2L, IMMT, IMPA1, ING5, INO80, INO80C, INPP5A, INSIG1, INTS1, INTS10, INTS15, INTS2, INTS6L, INTS8, INTU, INVS, IP6K2, IPO11, IPO5, IPO7, IPO9, IQGAP1, IQGAP2, IQSEC1, IREB2, ISOC1, ITCH, ITFG2, ITGA6, ITGAE, ITGB3BP, ITGB5, ITM2B, ITPKC, ITPR2, ITPRID2, JMJD1C, KANK1, KANK2, KANSL1L, KANSL2, KARS1, KAT6A, KATNA1, KATNAL2, KCNN2, KCTD10, KCTD3, KDELR2, KDM1A, KDM3B, KDM4B, KDM4C, KDM5A, KDM6A, KDM7A, KDM8, KHDC4, KHDRBS1, KIAA0232, KIAA0319L, KIAA0753, KIAA1586, KIAA1671, KIAA1958, KIDINS220, KIF11, KIF14, KIF16B, KIF18A, KIF1B, KIF20B, KIF23, KIF2A, KIF2C, KITLG, KLHDC10, KLHDC3, KLHDC4, KLHL11, KLHL24, KLHL25, KLHL5, KLHL8, KMT2A, KMT2C, KMT2E, KMT5B, KNOP1, KNTC1, KPNA5, KPNB1, KRABD5, KRIT1, KTN1, L2HGDH, L3MBTL3, LARGE1, LARP1B, LARP4, LARP4B, LATS1, LATS2, LCLAT1, LCMT1, LCOR, LCORL, LCT, LDAH, LDLR, LDLRAD3, LEPROTL1, LETMD1, LHFPL2, LIG3, LIMK1, LIN54, LMBR1, LMBR1L, LMBRD1, LMF1, LMLN, LMNB1, LMO7, LMTK2, LNPEP, LNPK, LNX2, LONP1, LONP2, LPAR1, LPGAT1, LPIN1, LRBA, LRCH1, LRCH3, LRIG2, LRP11, LRP12, LRP5, LRPPRC, LRWD1, LTN1, LUC7L, LUC7L2, LUC7L3, LYPLAL1, LYST, LZIC, MACC1, MAD1L1, MAEA, MAGT1, MAML2, MAN1A2, MAN2A1, MANBA, MAP2K1, MAP3K4, MAP3K5, MAP3K9, MAP4, MAP4K3, MAP4K5, MAPK1, MAPK8, MAPK9, MAPKAP1, MARCHF6, MARCHF7, MARK1, MARK3, MAST3, MASTL, MATR3, MBNL1, MBOAT2, MBP, MBTPS2, MCCC1, MCM10, MCM3AP, MCM6, MCM8, MCTP1, MCTP2, MCUB, MDM2, MDN1, ME1, ME2, ME3, MED13, MED13L, MED14, MED17, MED28, MED4, MELK, MESD, METTL3, METTL8, MFN2, MFSD8, MGA, MGAT5, MIA2, MIB1, MICAL2, MICU1, MICU2, MID2, MIER1, MIGA1, MIMS1, MINDY3, MISP, MITD1, MKLN1, MLH3, MLLT1, MLLT10, MLLT3, MLYCD, MMS22L, MNAT1, MOB1A, MOCOS, MON2, MORC3, MPZL1, MRE11, MROH1, MRPL2, MRPL22, MRPL30, MRPL39, MRPS28, MRPS35, MRPS6, MSH2, MSH3, MSH4, MSL1, MTA3, MTARC1, MTCL1, MTCL2, MTDH, MTFR1L, MTG1, MTHFD1L, MTHFD2L, MTMR1, MTO1, MTR, MTREX, MTRF1, MTRR, MTUS1, MTX2, MUTYH, MVK, MYBBP1A, MYBL1, MYBL2, MYCBP2, MYH3, MYH9, MYO10, MYO1A, MYO1B, MYO1C, MYO5B, MYO6, MYO7A, MYO9A, MYO9B, MYOF, MYRFL, MYRIP, N4BP1, N4BP2L2, NAA15, NAA16, NAA25, NAA35, NAB1, NADK2, NANS, NAPG, NARS1, NARS2, NASP, NAXD, NBAS, NBEA, NBEAL1, NBN, NCAPD2, NCAPG, NCAPG2, NCBP1, NCBP3, NCKAP1, NCOA2, NCOA3, NCOA4, NCOA6, NCOR1, NDFIP2, NDRG3, NDUFA10, NDUFB2, NDUFC2, NEBL, NEDD4, NEDD4L, NEIL3, NEK4, NEK6, NEK7, NEK9, NEMP1, NETO2, NEURL4, NF1, NF2, NFAT5, NFATC3, NFE2L2, NFIB, NFIX, NFKB1, NFS1, NFX1, NFXL1, NFYB, NHLRC2, NHS, NHSL1, NIP7, NIPBL, NIPSNAP2, NKTR, NMRK1, NNT, NOL10, NOL12, NOM1, NOP14, NOP58, NOPCHAP1, NPAT, NPEPPS, NPHP3, NPHP4, NPLOC4, NPRL3, NQO1, NR1D2, NR2C1, NRDC, NRIP1, NSD1, NSD2, NSMAF, NSMCE4A, NSUN2, NSUN6, NT5DC3, NUBPL, NUCKS1, NUDC, NUDT9, NUFIP2, NUP107, NUP133, NUP153, NUP155, NUP160, NUP188, NUP205, NUP210, NUP35, NUP42, NUP43, NUP54, NUP98, NUSAP1, NXN, OBI1, ODR4, OGA, OGDH, OGG1, OMA1, ORC2, ORC3, ORC4, ORC5, OSBPL10, OSBPL11, OSBPL1A, OSBPL2, OSBPL3, OSBPL5, OSCP1, OTULIN, OXCT1, OXNAD1, OXSR1, P4HA1, P4HB, PACSIN2, PAFAH1B1, PAFAH1B2, PAIP2, PAK1, PAK1IP1, PAK2, PALD1, PALM2AKAP2, PALS1, PAN3, PANK2, PANK3, PAPOLA, PAPOLG, PAPSS1, PAPSS2, PARD3, PARD3B, PARL, PARM1, PARP12, PARP4, PARPBP, PASK, PATJ, PATL1, PAXIP1, PBX4, PCCA, PCCB, PCF11, PCGF5, PCLAF, PCM1, PCMTD1, PCNT, PCNX1, PCNX2, PCNX4, PCSK6, PCYT1A, PDCD11, PDE8A, PDHX, PDIA4, PDIA5, PDIA6, PDK1, PDLIM5, PDS5A, PDS5B, PEDS1-UBE2V1, PER2, PEX1, PEX13, PEX3, PEX6, PGAP1, PGAP3, PGD, PGLS, PGS1, PHACTR2, PHACTR4, PHC3, PHF12, PHF14, PHIP, PHKB, PHLDB2, PHLPP2, PI4K2B, PI4KA, PI4KB, PIAS1, PIAS2, PICALM, PIF1, PIGN, PIK3C2B, PIK3C3, PIK3CB, PIKFYVE, PINX1, PIP4K2A, PIP5K1C, PITPNA, PITPNB, PITRM1, PKD2, PKM, PKN1, PKN2, PKNOX1, PKP4, PLAA, PLCE1, PLEC, PLEKHA2, PLEKHA5, PLEKHM2, PLEKHM3, PLOD2, PLPBP, PLS1, PMS1, PNN, PNPT1, POC1B, POC5, POFUT3, POLA1, POLB, POLD1, POLDIP3, POLE2, POLI, POLL, POLN, POLQ, POLR1B, POLR2A, POLR3A, POLR3F, PPA2, PPARG, PPFIA1, PPFIBP1, PPHLN1, PPID, PPIG, PPM1B, PPM1D, PPM1G, PPP1CB, PPP1R12A, PPP1R13B, PPP1R21, PPP1R8, PPP1R9A, PPP2CA, PPP2R1B, PPP2R2A, PPP2R2D, PPP2R3C, PPP3CB, PPP3CC, PPP4R1, PPP4R3A, PPP6R1, PPP6R2, PPP6R3, PPTC7, PPWD1, PRAG1, PRDM2, PRDM5, PRDX4, PRELID2, PRIMPOL, PRKAA1, PRKAR1B, PRKD2, PRKD3, PRKDC, PRMT5, PRORP, PROSER2, PROSER3, PRPF39, PRPF40A, PRPF40B, PRR12, PRR14L, PRRC2B, PRRC2C, PRRG1, PRSS23, PRTFDC1, PSD3, PSEN1, PSMA5, PSMA7, PSMB1, PSMC3, PSMD1, PSMD6, PSMD9, PSME3, PSME4, PSPC1, PTBP2, PTBP3, PTDSS1, PTGR1, PTGR2, PTK2, PTK7, PTP4A2, PTPN12, PTPN13, PTPN14, PTPN3, PTPRA, PTTG1IP, PUM1, PUM2, PUS7, PUS7L, QRICH2, QSER1, QSOX1, R3HCC1L, R3HDM1, R3HDM2, RAB11FIP1, RAB14, RAB18, RAB1A, RAB21, RAB23, RAB2A, RAB3IP, RAB5A, RAB6A, RAB7A, RABEP1, RACGAP1, RACK1, RAD18, RAD23B, RAD50, RAD51, RAD51C, RAD54L2, RALBP1, RALY, RANBP17, RANBP2, RANBP9, RANGAP1, RAPGEF1, RAPGEF2, RAPGEF5, RAPGEF6, RARS1, RASA2, RASGRF2, RAVER2, RB1CC1, RBBP7, RBBP8, RBL1, RBL2, RBM25, RBM33, RBM39, RBM41, RBM47, RBM5, RBM6, RC3H1, RC3H2, RCAN3, RCL1, RDX, RECQL4, REL, RELCH, RELL1, REPS1, RERE, REV1, REV3L, RFC1, RFC4, RFWD3, RGL3, RGS12, RGS3, RHBDD1, RHOBTB3, RHOF, RIC1, RICTOR, RIF1, RLF, RMC1, RMDN3, RMP64, RNASEH2B, RNASET2, RNF10, RNF126, RNF13, RNF168, RNF169, RNF170, RNF19B, RNF213, RNF214, RNF216, RNF43, RNGTT, RORA, RPA1, RPAP2, RPF2, RPN2, RPRD1A, RPRD1B, RPRD2, RPS5, RPS6KA3, RPS6KA5, RPS6KC1, RPUSD4, RREB1, RRP12, RRP36, RSBN1L, RSF1, RSL1D1, RSPRY1, RSRC1, RTF1, RTN4, RTTN, RUFY2, RUFY3, RUNX1, RUNX2, RXRA, RYK, SAE1, SAFB, SAMD4A, SAMD8, SANBR, SAR1A, SASH1, SATB2, SAV1, SBNO1, SCAF11, SCAF8, SCAI, SCAMP1, SCAP, SCAPER, SCCPDH, SCFD1, SCLT1, SCMH1, SCRN1, SCYL2, SDAD1, SDHAF2, SEC11A, SEC22A, SEC23B, SEC23IP, SEC24A, SEC24B, SEC31A, SEC62, SEC63, SEL1L3, SELENOI, SEMA3A, SEMA4B, SENP1, SENP2, SENP5, SENP6, SENP7, SEPSECS, SEPTIN10, SEPTIN9, SERGEF, SERINC2, SERINC3, SERINC5, SERPINB1, SERPINE2, SETD2, SETD3, SETD5, SETDB1, SETDB2-PHF11, SF3B3, SFMBT1, SGMS1, SGPL1, SH2B1, SH3BP4, SH3D19, SH3GLB1, SH3RF1, SH3RF2, SHMT1, SHOC2, SHPRH, SHROOM2, SHROOM3, SHTN1, SIPA1L1, SIPA1L2, SIPA1L3, SIRT5, SKA3, SKAP2, SKIL, SLAIN2, SLBP, SLC12A2, SLC12A9, SLC15A4, SLC16A10, SLC1A4, SLC20A2, SLC23A2, SLC23A3, SLC25A13, SLC25A16, SLC25A24, SLC30A6, SLC30A7, SLC33A1, SLC35A3, SLC35D2, SLC35F2, SLC35F5, SLC36A1, SLC37A3, SLC38A1, SLC38A10, SLC39A8, SLC3A2, SLC41A2, SLC45A3, SLC45A4, SLC4A7, SLC60A2, SLC71A1, SLC71A2, SLC7A2, SLC7A6, SLC9D1, SLCO1B3, SLF1, SLF2, SLMAP, SLTM, SLX4IP, SMAD2, SMAD4, SMAD5, SMARCA5, SMARCC1, SMARCC2, SMC1A, SMC3, SMC4, SMG1, SMIM7, SMU1, SMURF2, SMYD3, SMYD4, SND1, SNRK, SNX1, SNX11, SNX13, SNX14, SNX25, SNX30, SNX5, SNX6, SNX8, SOBP, SOS1, SOS2, SP1, SP100, SP2, SP3, SPAG1, SPAG9, SPAST, SPATA13, SPATS2, SPECC1, SPEN, SPG11, SPG21, SPG7, SPICE1, SPIDR, SPIN1, SPIRE1, SPPL3, SPRED2, SPTAN1, SPTBN1, SQSTM1, SRBD1, SRCAP, SRGAP1, SRP54, SRPK1, SRSF4, SSH1, ST7L, STAG1, STAM, STAMBPL1, STARD10, STARD3NL, STARD7, STAT5B, STAU2, STIL, STIM1, STIP1, STK17A, STK3, STK33, STK35, STK38, STK39, STOX2, STRBP, STRN3, STT3B, STX17, STX6, STXBP4, SUCO, SUGP1, SUMF1, SUN1, SUPT16H, SUPT20H, SUPV3L1, SUSD1, SUV39H2, SWAP70, SWT1, SYMPK, SYNE2, SYNJ1, SYNJ2, SYPL1, TACC1, TAF10, TAF12, TAF2, TAF6L, TALDO1, TANC1, TANK, TAOK1, TARS1, TASOR, TASOR2, TASP1, TAX1BP1, TBC1D1, TBC1D12, TBC1D14, TBC1D19, TBC1D22A, TBC1D30, TBC1D31, TBC1D32, TBC1D4, TBC1D5, TBC1D8, TBCD, TBCEL, TBCK, TBPL1, TBX19, TCF12, TCF25, TCF7L2, TCFL5, TDRD3, TEAD1, TENT2, TENT4A, TEP1, TERF2, TESC, TET2, TET3, TEX10, TEX2, TEX9, TFAP4, TFB2M, TFDP2, TFG, TFRC, TGFBR2, TGS1, THADA, THAP4, THOC2, THOC7, THSD1, TIA1, TIAL1, TIMELESS, TIMMDC1, TIPARP, TJP3, TLCD4-RWDD3, TLE4, TLK1, TM7SF3, TM9SF3, TMCC1, TMCC2, TMEM106B, TMEM120B, TMEM131L, TMEM135, TMEM138, TMEM165, TMEM181, TMEM209, TMEM216, TMEM245, TMEM248, TMEM41B, TMEM50A, TMEM67, TMEM87A, TMEM87B, TMF1, TMLHE, TMOD3, TMTC2, TMTC3, TMX1, TMX4, TNFRSF10B, TNFRSF21, TNIK, TNPO1, TNPO2, TNPO3, TNRC18, TNS3, TNS4, TOLLIP, TONSL, TOP1, TOP2A, TOP6BL, TOPBP1, TOR1B, TP53BP1, TP53BP2, TPCN1, TPP2, TPST1, TPX2, TRA2A, TRA2B, TRAP1, TRAPPC10, TRAPPC11, TRAPPC8, TRAPPC9, TRIM33, TRIM35, TRIM36, TRIM37, TRIM62, TRIO, TRIP10, TRIP12, TRIQK, TRIT1, TRMT61B, TRNT1, TRPM4, TRPM7, TRPS1, TRRAP, TSC2, TSEN2, TSG101, TSLIG1, TSN, TSNARE1, TSPAN14, TTBK2, TTC13, TTC27, TTC39C, TTC7A, TTLL4, TTLL5, TTPAL, TUBGCP3, TUBGCP4, TULP4, TUT4, TUT7, TXLNG, TXNDC16, TXNRD1, TXNRD3, UACA, UBA2, UBAC2, UBAP2, UBASH3B, UBE2D2, UBE2G1, UBE2J2, UBE2K, UBE2Q2, UBE2V2, UBE2Z, UBE3A, UBE3C, UBE3D, UBE4B, UBN2, UBP1, UBQLN1, UBR1, UBR2, UBR3, UBR4, UBR5, UBTD2, UBXN7, UCHL3, UFSP2, UGGT1, UGGT2, UGP2, UHRF2, UIMC1, UMPS, UNC13B, UNK, UPF2, UQCC1, UQCRC2, URI1, USO1, USP1, USP10, USP13, USP14, USP22, USP25, USP3, USP31, USP33, USP34, USP36, USP37, USP38, USP4, USP42, USP45, USP48, USP53, USP7, USP8, USP9Y, USPL1, UTP18, UTP20, UTRN, UTY, UVSSA, UXS1, VAMP3, VANGL1, VAPA, VDAC3, VEZT, VKORC1, VMP1, VPS13A, VPS13B, VPS13C, VPS13D, VPS33A, VPS35, VPS36, VPS41, VPS50, VPS53, VPS72, VPS8, VRK1, VRK2, VSIG10, VTA1, VTI1A, VWA8, WAC, WAPL, WDFY1, WDFY3, WDHD1, WDPCP, WDR1, WDR11, WDR19, WDR20, WDR26, WDR27, WDR33, WDR37, WDR41, WDR43, WDR47, WDR59, WDR7, WDSUB1, WNK1, WRN, WSB1, WWC1, WWC3, WWOX, WWP1, WWP2, XPNPEP3, XPO1, XPO4, XPO5, XPO6, XRCC5, XRN2, YAF2, YAP1, YARS1, YARS2, YEATS2, YLPM1, YME1L1, YTHDC2, YTHDF1, YTHDF3, ZBTB11, ZBTB24, ZBTB38, ZBTB40, ZBTB44, ZBTB46, ZC3H12C, ZC3H13, ZC3H14, ZC3H18, ZC3H7A, ZC3H7B, ZC3HC1, ZCCHC2, ZCCHC7, ZDHHC14, ZDHHC20, ZDHHC21, ZDHHC3, ZDHHC5, ZDHHC7, ZEB1, ZFAND1, ZFAND3, ZFAND6, ZFAT, ZFC3H1, ZFHX3, ZFP41, ZFX, ZFY, ZFYVE1, ZGRF1, ZHX3, ZKSCAN1, ZKSCAN4, ZMPSTE24, ZMYM1, ZMYM2, ZMYM4, ZMYM5, ZMYND11, ZNF121, ZNF124, ZNF133, ZNF148, ZNF169, ZNF207, ZNF215, ZNF236, ZNF248, ZNF273, ZNF277, ZNF292, ZNF398, ZNF407, ZNF426, ZNF480, ZNF514, ZNF516, ZNF518A, ZNF544, ZNF562, ZNF585B, ZNF608, ZNF609, ZNF638, ZNF644, ZNF652, ZNF704, ZNF710, ZNF718, ZNF766, ZNF77, ZNF782, ZNF800, ZNF81, ZNF827, ZNF91, ZNHIT1, ZRANB1, ZSCAN25, ZSWIM5, ZSWIM6, ZUP1, ZWILCH, ZXDC, ZYG11B, ZZEF1
